Paper: PMC12797087
Gene lists read by software from the paper's tables and supplementary files (Rummagene). Names were converted to human gene symbols, whatever the organism studied; row order is not kept.

Column: HEM3-10-e70296-s001.xlsx-Sheet1-Unnamed_1
Genes (8): PIK3CD, NFKBIE, MYD88, NFKBIA, CD79B, BTK, TNFAIP3, CARD11
